Source: Rummagene, which extracts columns of genes from supplementary tables. Genes are given as human symbols even where the study used another organism, and not in the table's order.

Genes (5): BRCA1, BRCA2, CFTR, KCNQ1, TARS2
Column: mmc5.csv--Unnamed_15

Paper: PMC11157694
